Gene lists read by software from the paper's tables and supplementary files (Rummagene). Names were converted to human gene symbols, whatever the organism studied; row order is not kept.

Genes (11): CYP2B6, ZEB1, SLC18A2, USP5, FOXP1, PARP15, MAF, HTR3B, EFR3B, NALCN, DNAJC27
Column: 41598_2024_Article_56750.nxml-Table_2-Gene

Genes (672): ETF1, PALLD, ZSCAN16, STT3A, FNDC4, PTPRE, SUFU, ERCC6, POLR2F, SPTBN2, H2BC14, LRRC75A, RAPGEF1, TMC3, FAM163B, DNAH11, SLC26A7, SLC6A2, SLC17A4, RACK1, FGF11, C10orf53, PNMT, LAMC1, EGLN2, EIF3F, SMAD5, ZKSCAN8, SFMBT2, KITLG, TRIM24, CRADD, CACNA1D, TRIM39, RCE1, CRISPLD1, CABCOCO1, TEX264, MYL3, TIGD1, PARP15, TSNARE1, OR2I1, MYO1D, SLC22A1, ZSCAN23, PARP10, DRD3, FOXP1, NFATC3, DDR1, H2AC14, POSTN, ZNF536, DNMT3B, EMD, CYP2A13, DISC1, KCNH7, MAOB, TRPC3, PPARG, OR2H1, ITGB1, ABO, FBLN2, BTN3A2, PGBD1, PLOD1, RIPK3, ATXN7L2, FASTKD3, THOC7, H2AC6, SH2D3C, COL6A5, CIMIP1, NELL1, SRRT, GPHN, CTNNA2, TRIM27, DRD1, EPN2, BDNF, NBAS, HTR3A, MDK, GRM3, CHRNA6, ADRB2, MBD5, IGSF9B, CTNND2, IFT88, GPM6A, GNL3, HCN1, KBTBD7, ANO6, RIC3, FLOT1, CXCL1, RSPO2, FUT9, EYA2, SFXN1, CDK5R1, CCSER1, AMER3, PTGIS, MINK1, PTRHD1, PAK6, SH2D2A, KDM2A, PCMTD1, SHISA4, TTC12, CUL3, PSMA4, GRIK5, GID4, ADCY7, HYKK, SNTB1, CCDC178, STK32B, DHH, ZCCHC14, LAMA3, CNR1, HTR3B, FES, CHRNB2, SLC18A1, TXNRD2, SDCCAG8, PDZD8, SPCS1, POM121L2, PAWR, MCM4, MECOM, ARPP21, DDX23, RXRG, MTMR6, ANPEP, LMAN2L, SYTL3, PEF1, GRM7, CD5L, SPMIP11, APLP2, GAL, NOS1, HEATR1, CYP2A7, PICK1, CARTPT, ADCY6, NR4A2, TM4SF5, CHRM3, SLC6A3, TCF4, FOXD1, NFATC4, ACKR1, TTC16, ITIH4, HSPB9, SARNP, CIDEB, NPHP4, ADCY8, PPP1R11, MFHAS1, TRPC7, KCNN2, GRM8, ADAR, NFIB, RFLNA, USP28, HLA-DMA, NKX3-2, TMEM100, CACNA2D3, HACD2, PUM3, ADGRD1, TRPV2, TRPS1, DNAJC27, NRXN3, SPON1, TGFB1, PRSS56, CWF19L1, CHD8, GRID2, PHF5A, GRM6, WFDC1, TRPC5, PDCD4, ADD3, CRACR2A, SYT4, MAPK1, ADH1B, CDH13, PPP1R1C, DLGAP5, POU5F1, AMBRA1, GTF2H4, PTK2B, GABRA4, SLC2A9, ADRA2B, RPS23, CADM1, GSDME, IREB2, NFIX, HLA-DQB2, TNS1, DPP6, SAG, CREB1, RDH13, H1-5, PEAR1, CSMD1, RAD51B, EIF2B5, MYL4, GALNT2, EIF4E2, FGF10, OPRM1, CACNA1C, MRTFB, ASTL, DEF8, H4C12, TCEA3, SEMA6D, TENM4, PARD3B, GALNT10, C3orf70, HLA-DQA1, CCNT1, COL20A1, KCNK3, FANCA, PRCC, CYP26B1, DPF3, TENM2, DGKG, RASIP1, ADRA2A, ARHGAP18, CHAT, ADRA1D, USP5, OPRK1, ABCC12, ADRA2C, MKLN1, OR7G1, MAD1L1, IL17RA, BRD7, SLC22A3, PTPRG, CDK14, BCL9, PCLO, KCNS3, ZSCAN31, CACNB2, TRPV3, UBA6, DPYD, MACROD2, NPAS3, SMYD3, SNCA, RNF144A, BCL11B, H2AC16, ECEL1, MAML2, ADRB1, PTPRM, ADAMTS9, EPHB1, OPRD1, CELF2, TBC1D32, KCTD13, SFSWAP, CHL1, ASB12, SAMD4B, CNNM2, ARIH1, KCTD1, CNTN4, SPRN, ZMYND15, CATSPERD, TKTL1, NCS1, WDR27, ATP11C, CHRNB4, ADRA1B, ADCY5, IRF7, POU2F2, HCRTR1, FHIT, SRPK2, ADCY2, NTM, KMT2D, ADCY1, OR12D3, DCTN4, CFAP157, EFR3B, PLEKHA5, NOL4L, CDH12, SCAND3, PBRM1, IL4, WDR11, MAPKAP1, ZNF454, NUP85, PLCH2, ASPA, LY86, SPATA22, CYP2A6, ANKK1, ALDH2, OR2B3, ADCY4, DDX21, NTRK1, CYP2E1, H1-6, ART1, TRIM15, CLCN3, FBXO7, SIL1, UBE2Q1, ADRA1A, RAB4B, PLCL1, TRIM26, GABRB1, RABGGTA, NLGN4X, TDP1, PCDH10, KCNJ6, POMC, GPX5, RUNX1, PNLIPRP3, IFT172, IKZF4, MAP3K15, NALCN, TENT4B, SATB2, H1-4, SYCE1, ELAPOR2, ADAMTS7, ZNF184, ITGA9, ZSCAN12, SLC45A4, OR11A1, PLS1, H2AC15, PPP1R1B, ITIH1, BAIAP2L2, KCNMB2, ITIH3, H2BC15, POPDC3, COMT, SEC22A, EDARADD, GCKR, HMCN1, KIAA1217, SLC39A8, PRKN, ICAM3, NOP9, PLCXD3, ADCY3, ZNF804A, PRKD1, ATP2A2, KCNMA1, CENPM, TH, BABAM2, PSMD11, KDM3B, SLC18A2, ARVCF, DCDC1, CCDC39, CA10, ROPN1L, CHRNB3, ATP1A3, DDC, LPCAT1, DUSP2, INSRR, RERE, OR2B2, RGS19, KCNN3, ZMIZ1, NTRK3, CDHR5, NT5C2, GRB10, GRIN2A, SLC29A3, ESAM, IGSF8, MYPN, LRP5, DRD2, AS3MT, DBH, CHRNA2, NGF, OPRL1, SHC4, GLP2R, CHN1, TRPV1, OIT3, MORF4L1, CFAP90, KCNQ2, RRBP1, TNR, CHRNA4, WDR54, HLA-DRA, HLA-DRB1, SMOX, MAGI1, CLPTM1L, CHRNA3, CDK5, MYO1E, COL16A1, SHPK, PEPD, CHRNA5, TRPC5OS, ANGPT4, REEP1, ITIH5, CRHR1, GRM4, SF3B1, IMMT, MICAL2, CHRNG, CHRNE, PELP1, ZBTB10, ADAMTSL3, LARGE1, CD248, SLC24A5, OR5V1, CCNA2, LRFN4, GLT8D1, BICC1, BCAR3, SF1, SLC16A8, CYP2F1, CHRNA10, RSAD2, NPBWR2, GCLC, OAS1, SLC12A9, TNRC6A, MLLT3, RGS6, PCARE, GPR21, LKAAEAR1, SIPA1L2, SYNE1, LHFPL2, POLR2A, KCNJ9, BBS7, GRM2, HRK, SLC4A2, CNNM4, CHRND, CHRNA7, TRIP6, DOCK2, ADGRG6, ADH4, ENOX1, QTRT2, TDRD10, BORCS7, HERC2, H4C3, CNTNAP4, TPST2, KCNJ5, MUCL3, PTPRT, GAS7, CYP2C19, SFPQ, KCNMB4, ZKSCAN3, RTTN, TOR2A, FEZ1, NAB2, MAPK10, GNAI3, ZBTB20, RHEBL1, METTL21A, CSF2RB, AKAP13, SLC17A1, BTN2A1, NKAPL, WWC2, GABRA2, DHRS1, DGKI, SLC22A23, TOP6BL, NAV1, MREG, ENG, ANK3, EPHX2, SCT, PLEK2, HCRTR2, MUC22, ATP6V1B2, SLC30A9, SH3TC2, ABCA1, UTRN, ALK, PRR32, ANKS1A, CFAP298, TRIM35, PTRH1, CDC27, CHRNA9, SDK1, KCTD16, GLRX3, SARDH, DVL3, CXCL16, SYNPO2, MED11, EXOC4, CHRNA1, CHRNB1, UQCC5, MRFAP1L1, PRKAG1, ZNF165, STAG1, CACNB3, SP4, BRD1, MTRR, NCOA1, COBL, HFE, TRANK1, SLC22A2, PJA1, JAKMIP1, ADAM12, ZSCAN9, SLC25A21, AUTS2, FIGNL1, PPP1R16B, ZEB1, NEK4, RORA, MAOA, PARD3, RABGAP1, PHRF1, TMTC1, GRM1, DCDC2, MTAP, DRD4, TBC1D4, SH3PXD2A, HLA-DOB, DEAF1, SLC18A3, FPGS, ZKSCAN4, ARRB2, CENPO, TRIM10, PRR12, TTL, NECAB1, SYNPR, ABTB3, PRDM16, INS-IGF2, UBASH3B, SKAP1, GPC3, LMBR1L, NTSR1, HLA-DQB1, CYP2B6, ZNF80, PLXNA4, ASS1, PPP1R18, SLC35F3, IPCEF1, NUP98
Column: 41598_2024_56750_MOESM1_ESM.xlsx-map_snp_gene2-symbol; 41598_2024_56750_MOESM1_ESM.xlsx-Sheet1-Unnamed_0

Genes (27): ADCY6, ADCY5, ADRA2A, CDK5R1, CHRNA1, ADCY8, ADCY7, ADRA2C, CHRNA4, ARRB2, CHRNA5, ADCY1, CHRNA6, ADRB2, CHRNA2, ADRA1B, ADRA1A, CHRNA9, CHRNA7, ADCY3, ADCY2, CHAT, ADRA1D, ADRA2B, ADCY4, CHRNA3, ADRB1
Column: 41598_2024_56750_MOESM2_ESM.docx-0-Candidate_Genes

Genes (24): HTR3A, CHRND, HYKK, CHRNG, DRD4, CYP2A6, CHRNB3, CYP2A7, SLC6A2, CHRNB4, DRD2, DRD3, SLC6A3, CREB1, CHRNB2, SLC22A2, IREB2, CYP2E1, CYP2A13, PSMA4, CYP2B6, DBH, HTR3B, DRD1
Column: 41598_2024_56750_MOESM2_ESM.docx-0-Candidate_Genes_1

Paper: PMC10944542
